Gene lists read by software from the paper's tables and supplementary files (Rummagene). Names were converted to human gene symbols, whatever the organism studied; row order is not kept.

Genes (27): CHI3L1, PLEK, CD177, PYCARD, DPP7, PGLYRP1, IL1B, IGFBP6, ELANE, CKB, HK3, CLEC6A, MMP9, GADD45B, CCNG2, HDC, CSRP2, CCL5, FKBP11, GPX3, HSD11B1, STBD1, UPK3B, KRT14, NBL1, CTSG, HINT2
Column: elife-30842-fig2-data6.xls-up_to_30_mg_kg-Unnamed_1
Caption: genes downregulated in response to CBL0137 among different organs (Figure 1B, Figure 2—source data 1–**6**)  GSEA analysis of genes upregulated in response to treatment with 30 mg/kg (sheet 1), 60 mg/kg (sheet 2) and 90 mg/kg (sheet 3) of CBL0137 in spleen

Genes (192): RAPGEF5, GAS6, CES3, ADGRG5, SLFN12L, APOBEC1, CD274, COL4A2, CCDC80, NBL1, RAMP2, SERPINH1, HGSNAT, STBD1, MRAP, IL1B, RNASE4, FAM114A2, CXCL16, HDC, CD68, CP, IFI27, UPK3B, ADAP2, PDLIM4, SOCS3, IRF9, BMP4, GBP3, CD86, LY6E, IRF1, SERPING1, GPX3, GBP2, OAS2, SLC15A3, IGFBP6, TMEM184B, CD14, RIGI, H6PD, PARP14, S100A10, IFITM2, MAP3K8, SORL1, CCND1, GNS, SAMD9L, DAXX, HK3, OLFML2B, CFB, SAMHD1, FKBP5, AKR1B1, DNAJC7, C1QB, TLR7, NAPSA, FCGRT, ICAM1, CXCL9, FKBP9, P2RY6, CYGB, OASL, TAP1, PON1, CAMK1, TMEM176A, ECM1, C1QC, RCAN1, CKB, MX2, HSPB1, SLC11A1, COL6A1, HILPDA, PSMB1, OGFR, C1QA, BST2, GBP1, NPC2, JDP2, CLDN5, LAMP1, IFITM3, RGS1, HMGCS2, COL4A1, SDC3, SLC1A3, GBP6, TAX1BP3, ANGPTL4, LST1, CAV1, IGFBP5, VWA5A, C2, APOBR, LCK, MYDGF, STAT2, RBP1, LY86, LPL, SP100, SH3BP2, SERPINA3, TMEM51, IL15, STK17B, PRELP, KRT14, IFIT2, STAT1, TNFSF13B, PSME1, IFI35, PLVAP, SIGLEC1, IFIT3, DRAM1, TGFBI, ADAMTS2, THEMIS2, MGST1, ITGAD, VASN, HCAR2, CLEC2D, TGM2, PSMB10, USP18, WFDC1, CALHM6, ADAR, JAML, SCT, CMPK2, XDH, HMOX1, PLEK, CCL4, MAN2A1, EIF2AK2, SPIC, HTRA1, ASB2, CRELD2, CLEC4D, TMEM119, CXCL10, HELZ2, LGALS9, LCP1, RTP4, MVP, CLEC6A, ECRG4, EMP1, LGALS3BP, HSPA1A, DES, JUNB, AGRN, MYO1F, DPP7, SLAMF9, C4B, ANGPT2, GRN, KLK1, CD3E, DHX58, SNX10, PPA1, IRF7, UBD, PHF11, TREX1, TRAFD1, CEBPB, TYROBP, HSD11B1, MMP9
Column: elife-30842-fig2-data6.xls-up_to_60_mg_kg-Unnamed_1

Genes (280): LZTS2, RAPGEF3, FCGR1A, TGM2, DPP7, RCAN1, MMP14, MYD88, APOBEC1, JAML, S100A13, IFIT3, MVP, SDHAF1, MAP3K8, TCIM, LGALS3, F2R, NKX2-3, SOCS3, HMGCS2, GBP3, TMEM184B, STARD5, TREML4, SLAMF9, LRP4, HELZ2, AXL, PDGFRA, CLEC4D, STAT2, CD68, SIRPA, TAP1, FAM114A2, SAMHD1, RBBP9, PDLIM4, SPRED1, OGFR, NOTCH1, LGMN, SLC16A9, GNS, CXCL9, MERTK, ADSS1, P2RY6, PLEK, CCDC85B, TGFB1, MX2, MAPKAPK2, ABCG1, HGSNAT, GAS6, NEU1, GADD45B, DAXX, CAVIN2, RTP4, TGFBI, FBLIM1, THOC6, AKR1B1, OASL, CFL1, VPS37B, PTPRB, PNPLA1, MMRN2, CP, GRN, CLEC6A, SPIC, CEBPB, EMP1, LGALS9, BST2, AGRN, PLVAP, EHD4, SCAMP2, VWA5A, LST1, BOK, HAP1, EPSTI1, SLCO2A1, HSD17B12, OSMR, PDLIM3, IER3, PRELP, PGD, PHF11, CD177, NPC2, PGLYRP1, COQ2, LPL, CENPB, CHMP4B, MGST1, ADAMTS2, GBP6, EIF2AK2, TNXB, LAMP1, HCAR2, GBP2, ECM1, DUSP28, LY86, CMPK2, FERMT2, KANK3, IL15, MMP13, SERPINA3, SCARF2, KLF9, PARP14, HPGD, EDNRA, SH3BP2, UNC93B1, PLA2G15, SDC3, PLD1, APP, TLR7, CTSZ, NDRG1, ADGRE1, CHI3L1, MGP, IRF7, DES, CAV1, RAPGEF5, CXCL10, TREX1, DBNL, C1QA, HEXB, CD300LG, CAMK2N1, ADAMTSL2, MVB12A, CALHM6, AIF1, HK3, PLA2G7, JUNB, ARRB2, IFI27, HMOX1, APOBR, ANXA6, IFITM3, FCGRT, DOLK, SLC15A3, MRAP, VASN, TCIRG1, TCN2, SLC29A3, KAZALD1, ITGAD, USP18, RNF103, ITGA2B, OAS2, FPR2, XDH, ACKR5, SP100, RILPL1, H6PD, SEMA3F, ANKLE2, CYGB, COL4A1, ING4, THBS2, UBA7, GBA1, IL18, PSME1, FLT1, MAN2A1, PSMB10, TIMD4, SIGLEC1, H1-2, RAMP2, EFEMP2, SNX10, SLC2A6, SLC11A1, ASB2, CD274, TMEM51, PALLD, AKR1A1, SLCO2B1, CIRBP, DHX58, MLKL, COPS8, SCT, CAMK1, HDC, ID1, HSH2D, IFITM2, ISYNA1, FKBP5, C2, LGALS3BP, IRF1, ADAR, GPX3, CYP1B1, GPC1, CD14, PLD3, TMEM176A, C1QB, EDNRB, ENG, TNFSF13B, STAT1, SULT1A1, TRAFD1, C4B, GBP1, NOD1, BMP4, FKBP9, IFI35, COL16A1, IFIT2, CDKN1C, ADRA2A, CLDN5, BCKDHA, SORL1, UACA, TMEM86A, ETFRF1, CD86, LOXL1, OAS1, PSAP, IL1B, LIPA, THEMIS2, CHST15, C1QC, RIGI, ADAP2, SLC1A3, MMP9, PSMB1, CD48, P2RY13, CDC42BPB, FEZ2, ASB13, HCST, EXT2, SERPING1, LAMB2, CKB, HEY1, LBP
Column: elife-30842-fig2-data6.xls-up_to_90_mg_kg-Unnamed_1

Genes (436): PTDSS2, FAM117A, COXFA4L3, PIGQ, GADD45A, AGPAT4, CENPN, EMILIN2, GTSF1L, SLC38A5, C11orf65, TCF19, PGK2, CAPZA3, MPP1, TUBA1C, DPEP3, MLF1, SPMIP8, MCM10, SPINK2, PAPOLB, CIMIP2C, ADAM32, TULP2, SMOX, OAZ3, CENPL, H2AC21, CHAF1B, FXN, PSMC3IP, DPY30, SPATA33, CD59, NT5C1B, GKAP1, ESCO2, FAM8A1, PTPRE, UHRF1, CREB3L4, C1QTNF4, CATSPER2, FAM187B, EPB41, GALNTL5, TAL1, SERF1A, BNIP3L, NME5, MCM7, TSPO2, TCEAL8, H1-7, NPM3, TEKT1, TFRC, DKKL1, KIF2C, SPHK1, PSME3, BOLA3, NLRP14, LYZL4, COX8C, HAT1, ABCB4, MTNAP1, SLC25A39, SIVA1, UBAC1, BLM, ZNHIT2, CCDC54, PRM3, ATP5IF1, TMCC2, FIMP1, ALAS2, DIAPH3, PDZK1, CDCA8, PDZK1IP1, C1orf56, KLF1, POLE3, FBP1, TMEM45B, DNAAF1, CYP17A1, CCDC92, MCM4, TFDP2, SLC6A9, RNF133, KIF11, TEKT3, EPOR, SOCS7, AHSP, ODF2, KIF22, RNF11, MGST3, ATL3, PIWIL1, DNALI1, TOP2A, TXNDC2, CABYR, MICAL3, ADCY10, MYCBPAP, SPC25, SOX5, RANGRF, PHF7, ARF5, TCP11, AQP9, ASNS, SSX2IP, TNP1, NUSAP1, ACKR1, TAPT1, SPATA3, CAGE1, EPDR1, AQP1, LRRC34, KNTC1, TMOD1, TXNRD2, PNPO, PRSS21, H2AC15, CTSE, CYTH3, INSL3, REEP6, ALLC, GCH1, TEX22, KCTD19, CA2, TTC29, NUDT4, RAD54L, PDRG1, UBAP2, DBF4, NCAPH, LIG1, HSPA2, BLVRB, SAMD11, MCM5, CLDN11, C22orf23, BIRC5, LYZL1, SPATA6, GYPA, HSPA1L, RGCC, FIGNL1, UBE2O, CCP110, ALDH1A1, NPHP1, AK8, ST3GAL5, CITED4, YBX3, C1QTNF12, TXNRD3, DNAJB13, LMNB1, DYNLT2, TSPAN33, RANBP10, FABP9, ST3GAL6, CENPP, GSTM5, AQP7, CCNE2, ISCA1, GAPDHS, USP50, MAP2K3, YBX2, FECH, SRPK2, TMEM53, DYNLRB2, SPACA9, GLRX5, CBY2, PRPS1L1, KLHDC2, JOSD2, MORN5, H2AC11, PRC1, CDCA3, RSPH1, ADISSP, TRAK2, DYRK1B, AKAP4, RFC4, KLHL10, UBQLN3, PRDX2, LYAR, CARHSP1, ANLN, TMCO5A, PGP, STARD10, H2AC12, CEP83, ALAD, GK2, ACTL7A, LSM12, MZT2B, AKAP12, RFC2, GSTO2, TRIM59, SORD, PFN3, KIF2B, CDCA2, KIF4A, RIIAD1, USP7, PGAM2, MS4A13, ZBBX, TIPIN, ATP8B3, GID8, DENND2B, ISG20, DHRS11, FEN1, CENPA, ZPBP, TNP2, E2F1, FAHD1, H2AC20, CIMAP1A, LYZL6, PFKM, AURKA, BAG5, SH3YL1, MCM6, DDX25, H2AC7, HMGB2, PIF1, ACTRT2, DYRK3, TCP1, RFX2, ACTL7B, PLAAT5, CLSPN, STAG3, TSSK6, VOPP1, PACRG, ANAPC5, TRIM17, HASPIN, ABCG4, E2F2, UBQLNL, PABPC1, CRAT, WBP11, LPCAT3, CDC20, SLC25A37, PRM1, ADIPOR1, QRICH2, CDR2, DNAJB2, OTUD5, TLCD4, PLK1, TDRD6, PLCZ1, DRC2, NXPE2, ODF4, CCNE1, SPATA19, DMTN, DNAJC5G, CDK1, RRM2, WDHD1, SPAG5, FN3K, ACSBG2, RB1, UROD, LAT, PHKG2, MFAP3L, GFI1B, NFE2, MCM2, PPOX, ELOF1, TTC39A, NCAPD3, LMNA, ABCB6, CFAP263, TRIM36, TYMS, ANK1, HAGH, KEL, CSTL1, EFCAB6, ERMAP, C3orf38, AQP11, RGS12, TRIM10, SLC66A2, SAMD14, CHAF1A, AKAP7, DNAJC5B, BSDC1, EIF2AK1, LYPD4, FANCD2, C22orf15, SPAG6, DNAJB8, TSPAN8, FZR1, ORC6, SMCP, KCNN4, SLFNL1, GCLM, CDK2, IQCF3, PPP1R15A, AKAP3, CCNB1, TXNDC8, MNS1, H2AX, RBM38, PUDP, SLC25A38, TCEA2, BEX4, NXPE4, FAM216A, TMEM14C, LRWD1, CDT1, PSMF1, DEPDC1B, TSNAXIP1, ENDOD1, PBK, TUBB4B, GSG1, ACRV1, CGNL1, INSL6, ODC1, FHL5, MDH1B, HEMGN, HDGF, TCFL5, MTHFD1, USP2, AARD, EID3, PRKAB1, GDPD1, CLGN, ICAM4, FHDC1, TK1, TMEM120B, CDCA5, CPEB2, RHAG, PIP5K1B, NCAPD2, CCDC185, ODF1, GPD2, UROS, SPATA20, GDPD3, SPZ1, CCT6B, ST6GALNAC2, RRM1, GYPC, SLC4A1, CDKN2C, NT5C3A, NIPA1, DAPK2, SPACA3, LDHC, SNCA, RAD23A, CCND3, MAD2L1, ZNRF4, DEK, TMEM97, ART4
Column: elife-30842-fig2-data5.xls-down_to_60_mg_kg-Unnamed_1
Caption: GSEA analysis of genes downregulated in response to treatment with 30 mg/kg (sheet 1), 60 mg/kg (sheet 2) and 90 mg/kg (sheet 3) of CBL0137 in spleen

Genes (446): SPATA3, ARF5, LDHC, PTDSS2, FABP9, NPHP1, TMEM14C, PHF5A, PUDP, MCM3, BAG5, GAPDHS, ZBBX, UBQLNL, HEMGN, DBF4, CDCA3, PDZK1, CABYR, UHRF1, PBK, MTHFD1, GCLM, ABCB6, RRM2, DEDD2, RHNO1, PPOX, CXCR4, TRIM59, UBE2O, PAPOLB, MS4A13, ACTRT2, DNAJB1, CENPP, SRPK2, GSG1, HMGB2, GSTO2, AQP7, TSPAN8, GPD2, STIP1, AKAP3, CA2, ZPBP, SORD, SPC25, E2F2, CLDN11, COXFA4L3, H2AC20, TFRC, DNAJC5G, ACKR1, GFI1B, H2AC12, KIF2C, AHSP, AGPAT4, REEP6, CDK1, SLC25A37, BBS5, FECH, HSPA2, VOPP1, FNTB, CIMIP2C, SPACA3, SLFNL1, SNCA, PLAAT5, TULP2, HAGH, LPCAT3, GTPBP4, UBE2K, MCM10, BIRC5, AK8, CATSPER2, FKBP4, ABCG4, SAMD11, STAG3, TRAK2, RIIAD1, TNP2, MFAP3L, SLC66A2, PGAM2, ODC1, DHRS11, NIPA1, NCAPD2, ATL3, EFCAB6, ACBD6, PFKM, CPEB2, ACTL7B, DNAJC5B, C1orf56, CSTL1, DIAPH3, TMCO5A, CALM2, TIPIN, PSMF1, NUSAP1, AKAP4, TMCC2, BLM, EMILIN2, GADD45A, FANCD2, ABHD16B, H2AC7, PLCZ1, FAM187B, ACTL7A, NFE2, DNAJB8, DNAJB2, BSDC1, UBAC1, PGK2, ODF2, CATSPER4, CHORDC1, TTC39A, CLSPN, SUGP2, POLE3, PRDX3, CCNE1, CLGN, MCM7, HACE1, CARHSP1, USP7, FBXO7, SLC4A1, SSX2IP, TMOD1, CCNE2, GCH1, RBM38, TFDP1, GTSF1L, RNF133, SLC25A38, AQP1, RANBP10, YBX3, PIWIL1, TK1, CDC20, UROD, NCAPH, IBTK, AURKA, TCP1, FHL5, CCDC54, FCHO1, TCF19, KIF11, BOLA3, DEK, CYP17A1, ANLN, GPR171, CENPL, FZR1, CCT6B, ST3GAL5, TEKT1, ZNRF4, HSPA1L, MCM6, TEX22, LAT, SAMD14, CGNL1, TNP1, ABCB4, CAPZA3, SRPK3, LMNA, TYMS, DDX25, ALDH1A1, DMTN, TSSK6, LRRC34, ATP8B3, KIF22, ORC6, KIF2B, CDK2, UROS, LSM12, RHAG, TMEM97, SPAG6, CCDC185, HAT1, SPATA20, KEL, TCP11, AQP11, TMEM53, EIF2AK1, DNAJB13, NXPE4, C1QTNF12, SIVA1, SOCS7, C1QTNF4, FEN1, FIMP1, DKKL1, PFN3, ASNS, DYRK3, TMEM33, FN3K, PIP5K1B, TMEM120B, CENPN, SNX15, BLVRB, ST6GALNAC2, LYPD4, SLC6A9, RRM1, VPREB3, HASPIN, USP2, MCM5, TSPO2, AARD, SLC38A5, PRDX2, NXPE2, MLF1, TRIM10, MZT2B, TCEA2, GID8, GLRX5, FIGNL1, TUBB, MNS1, PHF7, CAGE1, CCDC92, LYAR, ODF4, INSL6, ANK1, PACRG, ESCO2, SUFU, RABGGTB, EZH2, KLF1, FHDC1, SPHK1, ACRV1, NME5, LRWD1, ADISSP, LYZL4, KNTC1, RB1, SCCPDH, ST3GAL6, ART4, UBQLN3, H2AC11, CDCA2, ALAD, SMOX, DPY30, TAL1, PRPS1L1, FBP1, CDKN2C, CIMAP1A, PDZK1IP1, RFC4, H1-7, KLHL10, NUDT4, COX8C, H2AC21, TDRD6, H2AC15, DYNLT2, E2F1, JOSD2, YBX2, SLC6A13, MCM2, GSTM5, CTSE, ICAM4, MCM4, OAZ3, WBP2NL, PPID, C22orf15, TXNDC2, RAD23A, LKAAEAR1, CITED4, RPAIN, GDPD3, NCAPD3, PHKG2, CBY2, C9orf40, EPB41, BEX4, SPACA9, SPMIP8, DAPK2, FAM8A1, EID3, DEPDC1B, GIMAP8, CDCA8, USP50, LYZL6, MORN5, RANGAP1, HDGF, TFDP2, STARD10, RANGRF, SPATA19, DYNLRB2, NASP, TXNDC8, GYPA, PRM3, PIGQ, VKORC1L1, RNF11, MYCBPAP, CHAF1A, KCTD19, CFAP263, KIF4A, VDAC3, DNALI1, ERMAP, PLK1, TCFL5, PRC1, RGCC, RFX2, CENPA, HSPA8, BACH2, AQP9, TMEM45B, ENDOD1, EPOR, PPP1R15A, GYPC, PPP2R2D, TTC29, TRA2A, ALAS2, CDT1, KCTD20, TRIM36, LMNB1, MICAL3, GALNTL5, DNAAF1, CYTH3, SSBP3, CDR2, NLRP14, PDRG1, H2AZ1, CHAF1B, TOP2A, SMCP, MGST3, WBP11, NT5C1B, PGP, ALLC, ACSBG2, ADCY10, TSPAN33, DPEP3, MDH1B, ISG20, RSPH1, QRICH2, TXNRD2, KIF23, PSMC3IP, TSNAXIP1, IQCF3, C3orf38, GIMAP7, SPATA33, ODF1, PIF1, RAD54L, AKAP12, FAHD1, SPINK2, ISCA1, MPP1, MAD2L1, RPA3, CCNB1, CEP83, DRC2, TLCD4, ADAM32, TCEAL8, TUBB4B, GKAP1, KCNN4, ATF4, H2AX, TAPT1, TPGS2, CCP110, NT5C3A, TEKT3, ALYREF, LYZL1, SPATA6, FAM117A
Column: elife-30842-fig2-data5.xls-down_to_90_mg_kg-Unnamed_1
Caption: GSEA analysis of genes downregulated in response to treatment with 30 mg/kg (sheet 1), 60 mg/kg (sheet 2) and 90 mg/kg (sheet 3) of CBL0137 in spleen

Genes (17): PPTC7, SAA4, EGR1, MT1A, CYP7A1, NOX4, RETREG1, PARP16, SULT1A1, TTC39C, SBK1, BCKDHB, MT2A, TPMT, BHMT, FOS, UPP2
Column: elife-30842-fig2-data2.xls-up_to_30_mg_kg-Unnamed_1
Caption: GSEA analysis of genes upregulated in response to treatment with 30 mg/kg (sheet 1), 60 mg/kg (sheet 2) and 90 mg/kg (sheet 3) of CBL0137 in liver

Genes (123): NOX4, BTG1, MBL2, MTPN, IFIT2, UBA7, BCO1, SCARA5, AAAS, ALDH1A1, GADD45A, PSMB10, SOCS3, PSEN2, UGT2B10, MX2, RETREG1, MAP3K1, CP, AGT, GSTA1, GSTA2, PHLDA1, CYB561, LGALS3BP, ATP1B1, LPAR6, RBP4, PPA1, F13B, CALR, CCNG1, H3-3B, FMO5, FFAR4, ASIC5, PARP14, LBP, BHMT, LCN2, SERINC3, NFKBIZ, CDKN1A, HAO1, SLC41A2, TMEM176A, CMPK2, AKR1E2, ID2, ALDH6A1, CXCL1, AS3MT, ID3, TAX1BP1, TP53INP1, USP18, EIF1AX, SAA4, ACOX2, DHX58, PDE6H, PROX1, ADORA1, SLC50A1, TNFAIP2, H1-2, USP33, PARP16, CNIH4, ZFP36L1, FOXQ1, SDHAF1, COX6C, VBP1, VWA5A, TPP1, SERPIND1, PLA2G12A, ORM2, TSKU, TFRC, TDO2, IRF1, PGRMC1, F2R, SHISA5, ATXN10, ATP6V0E2, TMEM25, CSAD, RNASE4, FKBP5, GDF10, CDO1, SULT1A1, F11, NRBP2, H4C12, NUAK2, IFIT3, NRN1, SLC13A3, LY6E, H4C8, EXO5, RTP3, H2AC8, IFITM3, AP3M1, PLCL2, IRF7, PAH, XDH, MT1A, HMGN5, CRP, ST6GAL1, LIPA, EPHX1, C8A, MT2A, ARRDC3, COPS8
Column: elife-30842-fig2-data2.xls-up_to_90mg_kg-Unnamed_1
Caption: GSEA analysis of genes upregulated in response to treatment with 30 mg/kg (sheet 1), 60 mg/kg (sheet 2) and 90 mg/kg (sheet 3) of CBL0137 in liver

Genes (125): IGF1, FKBP5, OAS2, H4C8, LPL, RBP7, CHPT1, STAT2, LEP, DCN, NPR3, NRN1, CHIA, C9, EIF2AK2, UPK3B, XDH, NEDD4L, VSIG4, CFD, GBP3, UPK1B, IRF7, P2RY13, AKR1B1, PLIN2, CHI3L1, SULT1A1, IFI27, LY6D, H2BC11, ENPP2, MCF2L, CASTOR1, APOM, MAP3K6, CFP, H2BC12, NNMT, USP18, MXD4, SFXN1, CP, CA3, SLCO2B1, H4C9, AGPAT2, GPT2, C4B, FAM107A, FOLR2, CDKN1A, F13A1, TSPO, PPA1, H2BC14, SMAD6, PNPLA2, APOE, NNAT, DHX58, AOC3, SGMS1, STAT1, NCF4, TSC22D1, PHF11, CIDEC, RGCC, RNASET2, LAMP3, SAA4, TCN2, CD68, ARG1, MRC1, H2BC15, GLB1L2, PLIN4, MX2, ATP5PB, RPS2, MRAP, SCGB3A1, LOX, CAV2, KLF13, ITIH4, H4C6, VIM, PLPP1, C2, SERPINA3, SERPINA10, H2BC9, SPSB1, GSN, GFPT2, H4C11, CCDC80, F10, ANGPTL4, C3, LRG1, SLC6A2, ORM1, CMPK2, HSPA8, LIMS2, TF, CXCL13, DGAT2, FFAR2, KRT79, EIF4EBP1, HPX, C1QB, TINAGL1, TCIM, ADIPOQ, SNCG, FCGR2A, IRF9, MVB12A, LGALS9
Column: elife-30842-fig2-data4.xls-up_to_60_mg_kg-Unnamed_1
Caption: GSEA analysis of genes upregulated in response to treatment with 30 mg/kg (sheet 1), 60 mg/kg (sheet 2) and 90 mg/kg (sheet 3) of CBL0137 in lung

Genes (110): MBL2, AKR1B1, ACOT7, IRF7, CMPK2, UBA7, CHAC1, BST2, APCDD1, KLF13, RGCC, MYRIP, DCXR, TCN2, FOS, H4C12, KLF9, FKBP5, IL1B, NEDD4L, IFI35, OAS2, STAT2, BPIFA1, GADD45G, MAB21L4, BCL2L1, PLPP1, IFIT3, GADD45B, MAP3K6, COPS8, SGK1, LPL, GUCY1B1, MMRN2, MX2, SULT1A1, LTF, STAT1, MYCL, DHX58, XDH, SLC2A6, AMIGO2, SCGB3A1, LY6G6C, RIN3, RBP7, GBP3, SRGN, LGALS3BP, CHI3L1, CDKN1A, PARP14, SEMA7A, SLC31A1, H2BC11, ITIH4, S100A8, CASTOR1, RPS2, MVB12A, SLC6A2, H4C6, ALOX12, LIMS2, RFLNA, H4C9, H2BC15, H2BC9, CHIA, S100A9, ATP2A3, RSAD2, USP18, IFITM3, CLEC4D, FAM107A, NAXD, SPHK1, OGFR, GP1BB, ATP1B1, RIN2, CHAD, H4C8, XPNPEP1, TINAGL1, H4C11, LOX, RTP4, PIM3, TSPO, H2BC12, SELL, PSMB1, FAS, REG3G, ANGPTL4, MCF2L, EIF2AK2, PHF11, IFI27, IRF9, EFNB1, CDKN1C, H2BC14, IFIT2, SLC39A4
Column: elife-30842-fig2-data4.xls-up_to_90_mg_kg-Unnamed_1
Caption: GSEA analysis of genes upregulated in response to treatment with 30 mg/kg (sheet 1), 60 mg/kg (sheet 2) and 90 mg/kg (sheet 3) of CBL0137 in lung

Genes (20): G0S2, MFSD2A, SOCS2, DCT, SLC25A17, AQP8, APOA4, SERPINA7, GSTT2, PLTP, TUBB2B, SERINC2, CYP2B6, ALDH3A2, NT5E, A1BG, ACOT1, CYP2C18, TBC1D9B, AACS
Column: elife-30842-fig2-data1.xls-down_to_30mg_kg-Unnamed_1
Caption: no overlap in genes downregulated in response to CBL0137 among different organs (Figure 1B, **Figure 2—source data 1**)  GSEA analysis of genes downregulated in response to treatment with 30 mg/kg (sheet 1), 60 mg/kg (sheet 2) and 90 mg/kg (sheet 3) of CBL0137 in liver

Genes (37): S100A10, LRRC24, ELOVL6, RDH16, G6PC1, MMD2, TUBB2B, A1BG, PLIN3, ACOT1, RGS16, CYP2B6, SULT1C2, PDZK1IP1, ALDH3A2, CYP2C18, DECR2, NQO2, ACSS2, SOCS2, BCKDHB, ABCC3, OAT, AACS, DEPP1, ALAS1, SPON2, INMT, SIGMAR1, AQP8, ELOVL5, IMMP2L, MFSD2A, PSMC3IP, ATF5, CCND1, GSTT1
Column: elife-30842-fig2-data1.xls-down_to_60_mg_kg-Unnamed_1

Genes (107): DECR2, RDH5, FDPS, SERPINA12, APRT, MVD, LPIN2, CYP2C18, DECR1, NUDT7, DCT, SOCS2, TUBB, SLC30A10, FGD6, ACSS2, SIGMAR1, TTC39C, PPDPF, SUCNR1, ATF5, MINDY1, PDK1, VSIG4, SPATA2L, RPL12, RCAN1, APOA5, AQP8, PMVK, ALAS1, CCND1, SAA2, TMT1B, MFSD2A, PNPLA7, DDC, ACOT1, S100A10, AACS, STARD4, TLCD2, GALE, GSTT2, FABP5, ACOT12, MCM10, A1BG, MACROD1, GPR146, AVPI1, PPP1R10, GPD2, CCN2, KHK, PLTP, ALDOC, CKB, TUBB2B, FITM1, IMMP2L, LRTM1, MRAP, ADCK5, G6PC1, ELOVL6, SPON2, RHOU, SLC25A25, FBP1, QSOX1, ELOVL3, PCSK9, LRRC24, DDIT4, MMD2, CD74, RDH16, ELOVL5, NREP, PSTPIP2, SCAP, CTSA, GNMT, CYP2C19, INMT, CALN1, SC5D, SLC2A2, LPIN1, THRSP, SRD5A1, GAMT, OAT, NCEH1, ORMDL3, NOCT, ATF4, TTYH2, CHRNA4, RGS16, DUSP1, CHAC1, ALDH3A2, ZAP70, SULT1C2, DNAJB1
Column: elife-30842-fig2-data1.xls-down_to_90_mg_kg-Unnamed_1

Genes (107): NRARP, DNAAF1, TCF21, CDH16, PCOLCE, SIRPA, SPATA19, FABP9, DNAJC5B, MEIS1, GSG1, PKIA, MCM5, LDHC, SLC4A1, AHSP, TULP2, ADAM32, SLC25A37, OAZ3, TMEM45B, LRAT, PLAAT5, NT5C1B, DDX25, PRM1, TNP1, SPG21, HSPA2, NUP210, GDPD3, CDR2, DDAH1, COXFA4L3, SPATA6, SLC7A10, ALAS2, PEA15, TMEM119, TRMT1L, KDELR3, FKBP10, ADCY8, CLGN, SPON2, HLA-DMA, GARNL3, PRC1, COX8C, SYNM, MMP15, VAT1, SNCA, SLC38A5, AKAP12, ATF5, WNT3A, CKB, DNAJB1, CCND1, SLAMF9, NFIB, ODF1, HSPA1A, SEMA4F, COL12A1, MFAP4, GAPDHS, ACER3, GSTM5, MCAM, PGK2, GYPA, TDRD6, SMCP, LBH, HSP90AB1, NLRP14, AARD, SEC61G, BEX2, VCAM1, WNT2, GJA5, OLFML3, NREP, ACTL7A, STBD1, CENPA, CX3CL1, MZB1, MCC, EDNRA, CHST1, DUSP8, ST6GALNAC2, ZNRF4, ODF2, CCDC68, FSCN1, LYPD4, PHF7, ANXA4, UBQLN3, PRCP, DYNLT2, TMEM100
Column: elife-30842-fig2-data3.xls-down_in_90mg_kg-Unnamed_1
Caption: GSEA analysis of genes downregulated in response to treatment with 30 mg/kg (sheet 1), 60 mg/kg (sheet 2) and 90 mg/kg (sheet 3) of CBL0137 in lung

Paper: PMC5815852
